Paper: PMC7063117
Gene lists read by software from the paper's tables and supplementary files (Rummagene). Names were converted to human gene symbols, whatever the organism studied; row order is not kept.

Column: Table_1.xlsx-Result-Table_A1_Literature-reported_OP-associated_genes
Caption: development were manually collected and mapped by mining previously published citations in PubMed (see **Supplementary Table A1**)  Click here for additional data file
Genes (270): ANKH, CDKN2A, COL1A2, SAA1, ALOX12, IL10, HMGB2, COL4A1, HOXA1, EGFR, PAK5, NEUROD1, F10, SPRY1, IGFBP4, PSG1, EXO1, SP7, CCR3, CCNE2, MMP13, IGF2, DIO2, HLA-B, COL3A1, CRTAP, VEGFB, CDC25C, IGFBP5, RB1, CHGB, E2F7, HSD11B1, ERCC2, CKAP5, FOXC2, CSF1, PDGFA, TBC1D1, PIK3R1, COL1A1, FGFR2, ZIC2, EDNRB, CHEK1, CDC25A, PSG2, ACVR1, BMP6, HSPG2, GSR, EFNB2, ANKRD6, MRE11, COL11A2, PSG6, HDC, ACE, FST, TGFB2, ACVR2B, PDE7B, SNAP25, GSTM1, PROZ, ITGAV, SPTBN1, ARHGAP1, ITGA1, RARG, POLQ, IGFBP2, MTNR1B, PLOD1, SELE, ARHGAP29, PLCL1, CCND2, ADCYAP1R1, CYP1B1, UGT2B17, CUL7, IFNAR2, RAD51, PPARG, LRP5, MMP1, FOXC1, IBSP, HELLS, ALDH7A1, KPNA4, PRR16, CYP19A1, POLD1, LAMC2, CDK2, RAD51AP1, ROR1, MATN3, STAT1, SOX4, MTHFR, HMGA2, PTPRM, P2RX7, SQOR, RAPGEF4, POLE2, VKORC1, ALPL, MT-ND2, LRP2, SMAD3, PPARD, THBS1, RUNX2, CDKN1A, POLK, SORL1, TNFRSF11A, SCN5A, APOB, ACADS, CD40, CIT, LEPR, SOST, CCL2, CRHBP, PSG3, HMMR, MRPL2, F7, CCNA2, IL7, CCND1, PCDH8, MMP3, TNFRSF1B, FZD1, SLC5A6, HAO1, DKK1, PRKAR1A, POLH, CRY2, CCNF, MAB21L2, NRIP1, ENO1, GREM2, POMC, ESR2, INHA, NR2F1, MBL2, JAG1, PTN, ETS1, CAMK1G, IL17RC, EMILIN1, ASPH, CCDC170, TOP2A, GHRHR, SOSTDC1, ASXL2, PTH1R, CTNNB1, PTPRD, ABCB9, THBS4, FZD4, TAPBP, RAD50, CD40LG, PARP3, NR4A2, CCR2, FAM3C, PSG7, SOD2, PLS3, IL6, CLGN, CPB2, HADHA, NR3C1, PTPN11, LRP4, APOA1, SP1, VEGFA, TLR4, WNT2, RXFP2, WNT3, HTR1A, NPY, IL1A, CCNB2, DMWD, CRIPTO, APOE, F2RL1, HOXA13, PTGS2, CYP17A1, TNFSF11, FLNB, ITGB8, GAS6, PSG4, LCT, PIM1, FGB, SPP1, ALK, HLA-A, KREMEN1, FBLN2, TSHR, BDNF, CNR2, FTO, ANXA2, NHS, TNFRSF11B, TNFSF10, INHBA, HAPLN1, FSTL3, SFRP4, SERPINE2, CLCF1, WNT4, EGF, NOG, MIF, SOX6, ERLIN1, FBXL17, BMP2, FGF2, FGFR1, VDR, VCAN, PLCB4, PCNA, IL6ST, VPS13B, IGF1, IRS2, FGD1, CYP2R1, SIX5, WNK4, TGFB1, SRD5A2, SMAD1, FGF14, ESR1, RERE, MCM8, ITIH5, CDC25B, DBP, GDF7

Column: Table_1.xlsx-Result-Unnamed_1
Caption: development were manually collected and mapped by mining previously published citations in PubMed (see **Supplementary Table A1**)  Click here for additional data file
Genes (271): TGFB2, CCNA2, WNK4, CLCF1, PAK5, MMP3, SQOR, IL7, CDC25C, PSG2, DIO2, EGFR, PIM1, COL4A1, APOA1, SOSTDC1, MCM8, KPNA4, NEUROD1, IL6ST, HTR1A, CD40, SRD5A2, PPARD, SFRP4, ROR1, LRP5, ITGAV, TNFRSF11B, CRIPTO, INHBA, HAPLN1, SIX5, STAT1, CDKN2A, IL10, PPARG, FTCDNL1, DBP, WLS, TNFSF10, ERLIN1, HAO1, ANKRD6, ALPL, ASPH, INHA, MTHFR, CRHBP, TAPBP, COL1A1, IGFBP2, CYP17A1, KREMEN1, CD40LG, CAMK1G, CDC25B, CCR3, SOX6, IL17RC, NOS3, ESR1, CRTAP, PDE7B, POLK, FOXC2, POLD1, PSG4, FGD1, SP7, APOB, PLS3, E2F7, IGF1, CDK1, ALOX12, ALDH7A1, HMGA2, CCDC170, CNR2, CYP1B1, IRS2, FBLN2, HDC, EGF, PROZ, IL6, BMP4, VDR, RAD51AP1, HELLS, SMAD3, FAM3C, PIK3R1, THBS4, PLCB4, VKORC1, CKAP5, CCR2, HADHA, NR3C1, EDNRB, FGF14, GSR, RARG, GSTM1, NRIP1, RAPGEF4, IGFBP4, PSG1, PTPN11, LAMC2, POLE2, GAS6, CDK2, LCT, MMP13, FGF2, SORL1, FGFR2, PRKAR1A, MMP1, ABCB9, BDNF, TGFB1, GDF7, CCNB2, PSG3, HMMR, RERE, PARP3, SOST, RXFP2, IFNAR2, FOXC1, FGFR1, F7, ARHGAP1, CCND2, UGT2B17, THBS1, PLOD1, SERPINE2, MRPL2, COL11A2, FTO, IGFBP5, MT-ND2, POLH, CDKN1A, ETS1, MTNR1B, ACVR1, ACE, FGB, HOXA1, F2RL1, WNT2, TNF, PSG7, ERCC2, SMAD1, CLGN, HSD11B1, SOD2, IGF2, P2RX7, VEGFB, ACADS, HLA-B, FBXL17, ESR2, TBC1D1, IBSP, CCNF, POLQ, SAA1, HMGB2, RAD51, ITIH5, TNFRSF1B, WNT4, PCDH8, MAB21L2, FLNB, BMP2, TSHR, HLA-A, CCNE2, NPY, POMC, SCN5A, SP1, CPB2, CCL2, EXO1, JAG1, PDGFA, EMILIN1, RUNX2, ADCYAP1R1, BMP6, ZIC2, COL3A1, FST, SLC5A6, NHS, SOX4, DKK1, GREM2, CYP2R1, PRR16, ANXA2, APOE, HSPG2, CIT, EFNB2, FZD4, IL1A, VEGFA, PLCL1, WNT3, GHRHR, VPS13B, SPP1, LRP2, DMWD, SNAP25, TNFSF11, NR2F1, ITGA1, TNFRSF11A, FZD1, MBL2, TOP2A, RB1, LRP4, NR4A2, FSTL3, CHGB, CYP19A1, CDC25A, PCNA, ASXL2, CHEK1, VCAN, ALK, SELE, CRY2, CTNNB1, ANKH, NOG, HOXA13, ENO1, F10, ITGB8, PTGS2, MATN3, CSF1, LEPR, MIF, MMP14, ARHGAP29, COL1A2, SPTBN1, ACVR2B, SPRY1, CUL7, CCND1, MRE11, TLR4

Column: Table_3.xlsx-Result-Unnamed_1
Caption: 96 genes were found to be overlapped and regulated by 19 OP miRNAs (see **Supplementary Table A3**)  Click here for additional data file
Genes (96): TGFB1, SMAD1, RBMS3, ITGAV, CDC25A, PPARG, ACVR2B, EGFR, IRS2, CLGN, POLD1, SOX4, ACVR1, COL1A1, COL1A2, ANKH, CDC25B, CDK1, PTGS2, FOXC1, CCNA2, SELENBP1, IFNAR2, RAPGEF4, TNFRSF11B, PCNA, CCND2, PPARD, HMGA2, FGF2, CRY2, CYP1B1, RAD51, TBC1D1, PTPN11, CCNF, SOSTDC1, ETS1, KPNA4, ITGB8, PRKAR1A, NR3C1, SPRY1, IL6ST, THBS1, CSF1, FAM3C, NR4A2, CCNE2, HLA-A, PIK3R1, HLA-B, LRP5, FGFR2, PDGFA, SORL1, VDR, RERE, TLR4, CHEK1, CDKN1A, CDK2, SERPINE2, BMP2, ARHGAP12, SPTBN1, SP1, MMP13, HMGB2, DKK1, ABCB9, VKORC1, STAT1, JAG1, ARHGAP29, CDKN2A, BDNF, FZD4, ASPH, CCL2, RAD51AP1, CKAP5, RARG, TNFSF11, VEGFA, PDE7B, EFNB2, UGT2B17, PRR16, PTPRD, RB1, IGF2, COL4A1, CCND1, ARHGAP1, ANXA2
